Gene lists read by software from the paper's tables and supplementary files (Rummagene). Names were converted to human gene symbols, whatever the organism studied; row order is not kept.

Genes (8): ACTB, AMFR, CREB3L3, EIF2AK3, HSPA2, MAPK9, RNF139, SYVN1
Column: ol-16-03-3509.nxml--1
Caption: role in CQ-induced apoptosis, 84 ER stress-associated genes were screened using a PCR Array (**Table I**)  84 ER stress-associated genes in PCR arrayCREB3EIF2AHSPA1LMAPK8PRKCSHSREBF2XBP1PPC

Genes (8): ATF4, B2M, DDIT3, ERN1, HSPA4, MBTPS1, RNF5, TCP1
Column: ol-16-03-3509.nxml--2
Caption: role in CQ-induced apoptosis, 84 ER stress-associated genes were screened using a PCR Array (**Table I**)  84 ER stress-associated genes in PCR arrayCREB3EIF2AHSPA1LMAPK8PRKCSHSREBF2XBP1PPC

Genes (8): ATF6, DERL1, ERN2, GAPDH, HSPA4L, MBTPS2, RPN1, TOR1A
Column: ol-16-03-3509.nxml--3
Caption: role in CQ-induced apoptosis, 84 ER stress-associated genes were screened using a PCR Array (**Table I**)  84 ER stress-associated genes in PCR arrayCREB3EIF2AHSPA1LMAPK8PRKCSHSREBF2XBP1PPC

Genes (8): ATF6B, DERL2, ERO1A, HPRT1, HSPA5, NPLOC4, SCAP, UBE2G2
Column: ol-16-03-3509.nxml--4
Caption: role in CQ-induced apoptosis, 84 ER stress-associated genes were screened using a PCR Array (**Table I**)  84 ER stress-associated genes in PCR arrayCREB3EIF2AHSPA1LMAPK8PRKCSHSREBF2XBP1PPC

Genes (8): ATXN3, DNAJB2, ERO1B, HSPH1, NUCB1, RPLP0, SEC62, UBE2J2
Column: ol-16-03-3509.nxml--5
Caption: role in CQ-induced apoptosis, 84 ER stress-associated genes were screened using a PCR Array (**Table I**)  84 ER stress-associated genes in PCR arrayCREB3EIF2AHSPA1LMAPK8PRKCSHSREBF2XBP1PPC

Genes (7): BAX, DNAJB9, ERP44, HTRA2, OS9, SEC63, UBXN4
Column: ol-16-03-3509.nxml--6
Caption: role in CQ-induced apoptosis, 84 ER stress-associated genes were screened using a PCR Array (**Table I**)  84 ER stress-associated genes in PCR arrayCREB3EIF2AHSPA1LMAPK8PRKCSHSREBF2XBP1PPC

Genes (7): CALR, DNAJC10, FBXO6, HTRA4, PDIA3, SEL1L, UFD1
Column: ol-16-03-3509.nxml--7
Caption: role in CQ-induced apoptosis, 84 ER stress-associated genes were screened using a PCR Array (**Table I**)  84 ER stress-associated genes in PCR arrayCREB3EIF2AHSPA1LMAPK8PRKCSHSREBF2XBP1PPC

Genes (7): CANX, DNAJC3, GANAB, INSIG1, PFDN2, SELENOS, UGGT1
Column: ol-16-03-3509.nxml--8
Caption: role in CQ-induced apoptosis, 84 ER stress-associated genes were screened using a PCR Array (**Table I**)  84 ER stress-associated genes in PCR arrayCREB3EIF2AHSPA1LMAPK8PRKCSHSREBF2XBP1PPC

Genes (7): CCT4, DNAJC4, GANC, INSIG2, PFDN5, SERP1, UGGT2
Column: ol-16-03-3509.nxml--9
Caption: role in CQ-induced apoptosis, 84 ER stress-associated genes were screened using a PCR Array (**Table I**)  84 ER stress-associated genes in PCR arrayCREB3EIF2AHSPA1LMAPK8PRKCSHSREBF2XBP1PPC

Genes (7): CCT7, EDEM1, HERPUD1, MANF, PPIA, SIL1, USP14
Column: ol-16-03-3509.nxml--10
Caption: role in CQ-induced apoptosis, 84 ER stress-associated genes were screened using a PCR Array (**Table I**)  84 ER stress-associated genes in PCR arrayCREB3EIF2AHSPA1LMAPK8PRKCSHSREBF2XBP1PPC

Genes (7): CEBPB, EDEM3, HSPA1B, MAPK10, PPP1R15A, SREBF1, VCP
Column: ol-16-03-3509.nxml--11
Caption: role in CQ-induced apoptosis, 84 ER stress-associated genes were screened using a PCR Array (**Table I**)  84 ER stress-associated genes in PCR arrayCREB3EIF2AHSPA1LMAPK8PRKCSHSREBF2XBP1PPC

Genes (7): CREB3, EIF2A, HSPA1L, MAPK8, PRKCSH, SREBF2, XBP1
Column: ol-16-03-3509.nxml--12
Caption: role in CQ-induced apoptosis, 84 ER stress-associated genes were screened using a PCR Array (**Table I**)  84 ER stress-associated genes in PCR arrayCREB3EIF2AHSPA1LMAPK8PRKCSHSREBF2XBP1PPC

Paper: PMC6096195
